Gene lists read by software from the paper's tables and supplementary files (Rummagene). Names were converted to human gene symbols, whatever the organism studied; row order is not kept.

Genes (449): ZNF76, POLR2H, ZBTB5, POLR2B, EMSY, RAD21, SAFB2, CAVIN1, TBX18, CBFB, CEBPG, MED1, NRF1, ZKSCAN3, ZNF232, MCM2, FOXA3, ZNF592, ZNF175, CDC5L, ARID2, MEF2A, HNRNPK, ZNF274, ZBTB7A, RELA, FUS, MAX, NBN, ZBTB26, ATF3, ZNF79, HDGF, RHOXF2B, U2AF2, HNRNPUL1, FOXP4, HMGXB4, HSF4, NR3C1, RBBP5, SPI1, GTF2E2, HOXB6, NCOA1, RFX5, SNRNP70, PML, ZNF445, CUX1, ZNF551, ZNF384, BHLHE40, BCOR, MCM3, SIN3A, GATAD2A, TFE3, ARHGAP35, CCAR2, ZNF589, PCBP2, RBM22, BCLAF1, SLC30A9, CSDE1, DEAF1, ARID1B, SP1, SRF, ZNF281, CREM, E2F7, TCF12, ZNF668, ZBED1, CTBP1, PHB1, BRF1, ZNF215, RCOR1, FOXO4, TCF7, ZNF318, MLLT1, ZNF324, PTTG1, PKNOX1, ARID4B, KLF13, KLF6, ZFP36, NCOA2, ZNF280B, HMG20A, ZBTB12, EZH2, NFXL1, IFI16, FOXM1, E2F8, FOXA1, AFF4, ZNF282, ZNF143, RBM25, FOXP1, ZBTB49, HBP1, TAF9B, RFX7, TAF7, TAL1, SAP30, STAT6, ZNF354C, ZNF449, ZBTB2, HES1, IRF1, RLF, DPF2, CBX3, ESRRA, TAF15, RB1, THAP12, ZNF561, TOE1, HINFP, TCF7L2, PBX2, TFDP1, NR2F2, ZNF57, RREB1, ADNP, NFYB, STAT5B, ZFP91, ZFPM2, HDAC1, ZMYM3, CREB3L1, SMARCE1, TSHZ1, SUZ12, NR2F1, MTF1, ELF1, ZBTB34, ZNF699, NUFIP1, TRIP13, SNIP1, U2AF1, CHD4, PRMT5, HOMEZ, SREBF2, CAMTA2, PPARD, GMEB1, RBM39, ZNF263, FOSL1, ILK, SMAD4, OTX1, ETS2, ZNF583, VEZF1, ZNF146, TRIM24, KLF16, TCF3, SRSF3, ETV5, ZBTB9, FOXJ2, AFF1, ZNF239, YY1, HMGN3, GABPB1, BCL6, ZNF639, ZNF174, NSD2, SETDB1, HLTF, THAP7, ETV1, HDAC3, CEBPB, SMAD3, HDAC2, ZNF217, DIDO1, IRF9, ASH1L, POLR3G, MAFK, EGR1, GATA2, TFAP4, NELFE, ZNF134, E2F6, NKRF, GTF2I, TAF1, TRIM28, ZNF740, E2F1, SNAPC5, ZFX, NCOR1, TBP, NCOA6, ZNF700, CREB5, ZNF644, POLR2G, BACH1, NFE2, YBX3, KLF10, MNT, NR2C2, SRSF7, ARID3B, ZNF140, HDAC8, FOXK2, SRSF9, DNMT1, ZNF148, NR2C1, NFATC3, FOXK1, ZNF397, RNF2, ZNF408, KDM4B, ETV6, ATF7, SMARCA4, HNRNPH1, BMI1, ZNF609, E2F3, SUPT5H, SMARCA5, TSC22D4, STAG1, MAFG, MYNN, ZC3H11A, E2F5, KAT8, NFE2L1, PCBP1, BDP1, ZNF84, CC2D1A, POLR2A, NFYA, EP400, LCOR, ZBTB11, NFRKB, ZNF7, ZNF766, KDM5B, MAZ, HCFC1, FOS, ZFP1, PHF20, ZNF77, BRD4, ZKSCAN8, DDIT3, DACH1, NFIX, ZNF354B, TF, ZNF253, ARNT, MGA, MTA1, ZNF717, ELF2, CCNT2, BRD9, ZNF41, ZNF184, SAFB, ZKSCAN1, POLR3A, ELK3, MXI1, ZNF23, ZNF224, EHMT2, KLF1, THRA, ZNF695, RBPJ, ZNF584, SMC3, GTF2A2, NR1H2, ZNF780A, ZNF277, ZNF398, ZNF444, CLOCK, ZMIZ1, MYBL2, STAT5A, RBM15, GTF2F1, MBD2, SMAD5, DMTF1, GTF2B, ATF1, XRCC5, MLX, DDX20, NCOA4, HNRNPLL, PRDM10, PHF21A, XRCC3, GATAD2B, POU5F1, SIX5, BRCA1, MBD1, TCFL5, PATZ1, ARID3A, LARP7, ESRRB, NR0B1, IKZF1, TFAM, DLX4, THAP1, MXD1, ZNF124, GABPA, KDM1A, MEIS2, ID3, CHCHD3, TBL1XR1, SFPQ, ZNF319, TCF15, ZNF347, NEUROD1, E2F4, ZNF317, ZC3H8, PHTF2, JUNB, MTA2, PHB2, MCM7, KHSRP, CHAMP1, ZNF311, RFX1, ZNF655, CEBPZ, HEY1, GATA1, MCM5, ZBTB43, HMBOX1, ZNF586, SREBF1, SMARCB1, ATF4, FOXJ3, ZNF511, MYC, SIRT6, PTBP1, ZNF121, ZNF316, ZNF785, CGGBP1, ZNF3, HIVEP1, MEF2D, PRPF4, NR4A1, CBFA2T3, EWSR1, OBI1, ZNF764, JUND, TFCP2, L3MBTL2, RAD51, TEAD1, SP2, SOX6, ELF4, MIER1, ZNF696, RUNX1, TRIM25, ZNF12, ZNF280A, CBFA2T2, TEAD2, ZNF407, CREB3, NR2F6, ZEB2, ZC3H4, TEAD4, USF2, USF1, ZBTB33, ZBTB8A, MAFF, ZNF197, TGIF2, TBPL1, ZNF212, AGO1, REST, ZBTB17, ZNF83, SMAD1, ZNF707, CHD2, ZNF518B, ZNF431, RBM34, ZNF830, RBFOX2
Column: Supplemental_Tables.xlsx-Supplemental_Table_S7-Unnamed_3

Paper: PMC11293539
